Paper: PMC10679867
Source: Rummagene, which extracts columns of genes from supplementary tables. Genes are given as human symbols even where the study used another organism, and not in the table's order.

Column: main.nxml--Fraction_of_CD14
Caption: 0.0002, CD86 (P = 0.007) and TLR4 (P = 0.028) (Fig. 1a and b, **Table 2**)  Activation marker expression on CD14+ cells from whole blood of controls (n = 8) and COVID-19 patients (n = 8)CD40CD69CD80TLR2TLR4HLA-DR
Genes (5): CD40 CD69 CD80 TLR2 TLR4
